Paper: PMC12235212
Source: Rummagene, which extracts columns of genes from supplementary tables. Genes are given as human symbols even where the study used another organism, and not in the table's order.

Column: BIT-122-2251-s001.xlsx-Case_Study_1_DEGs-Unnamed_0
Genes (1114): AASDH AASDHPPT ABCB4 ABCD3 ABHD12 ABHD5 ABHD6 ABL1 ACAA2 ACACB ACAD8 ACADVL ACER3 ACLY ACP5 ACSL3 ACSL4 ACSS1 ACVR1B ACVR2A ACVR2B ADCY9 ADH4 ADK ADO ADPGK ADPRH ADSS1 AGPAT2 AGPAT3 AGPAT4 AGPAT5 AGPS AHCYL1 AHCYL2 AK2 AK3 AKR1A1 AKR7A2 AKR7A3 AKT1 AKT2 ALAD ALAS2 ALDH18A1 ALDH1A1 ALDH2 ALDH3A2 ALDH3B1 ALDH6A1 ALDOA ALDOB ALG13 ALG2 ALG6 AMFR AMPD3 AMT ANAPC11 APRT ARAF ARG1 ARSB ASAH1 ASH1L ASL ASNS ASRGL1 ATM ATP11A ATP11C ATP1A1 ATP1B1 ATP1B3 ATP2B1 ATP2B4 ATP5F1A ATP5F1B ATP5F1C ATP5F1D ATP5F1E ATP5MC2 ATP5MC3 ATP5MG ATP5PB ATP5PD ATP5PF ATP6V0A2 ATP6V0B ATP6V0C ATP6V0D1 ATP6V0E1 ATP6V1A ATP6V1B2 ATP6V1C1 ATP6V1D ATP6V1H ATR B3GALNT2 B3GALT4 B3GAT3 B3GNT2 B3GNT3 B3GNT4 B3GNT5 B4GALT1 B4GALT5 B4GALT6 BARD1 BCAP31 BCAT1 BCKDHA BIRC6 BLK BMP1 BMP2K BMPR1A BMPR2 BPNT1 BRAF BTD C1GALT1 CA1 CA5B CALM1 CAMK1 CAMK1D CAMK2D CAMK2G CAMK4 CAMKK2 CARNS1 CARS1 CARS2 CASK CAT CBL CBLL1 CBR4 CBX1 CCNB1IP1 CD36 CDA CDC42BPA CDK12 CDK13 CDK16 CDK17 CDK2 CDK4 CDK5 CDK6 CDK8 CDK9 CDS2 CEPT1 CERK CERS2 CERS6 CERT1 CES2 CHD9 CHEK2 CHI3L1 CHKA CHST11 CHST14 CHST7 CHSY1 CHUK CLC CLK2 CLK4 CLOCK CMAS CMTR1 COLGALT1 COMT COP1 COPA COPE COPG1 COPG2 COQ2 COQ7 COX4I1 COX5B COX6A1 COX6C COX7A2 COX7B COX8A COXFA4 CPT1A CREBBP CRLS1 CSAD CSGALNACT2 CSK CSNK1A1 CSNK1G1 CSNK1G2 CSNK1G3 CSNK2A1 CSNK2A2 CTBP1 CTDP1 CTDSP2 CTDSPL2 CTPS1 CTSB CTSC CTSD CTSO CTSS CTSZ CWC27 CYBRD1 CYLD CYP1A2 CYP2E1 CYP2U1 CYP3A5 CYP4F12 CYP4F3 CYP4V2 DAD1 DAGLB DAPK1 DARS1 DBI DBT DCTD DCXR DDOST DEGS1 DGKA DGKE DGKH DGKZ DHCR24 DLAT DLD DMAC2L DNMT3A DPH5 DPM1 DPM3 DPYSL2 DSTYK DUSP1 DUSP10 DUSP18 DUSP2 DUSP23 DUSP3 DUSP4 DUSP5 DUSP6 DUSP7 DUT DYRK1A DYRK2 EARS2 EHMT2 EIF2AK4 ELOVL5 ELOVL6 ELP3 ENGASE ENO1 ENTPD1 ENTPD6 EPHA4 EPRS1 ESD ETFA ETNK1 EXT2 EXTL2 EYA3 EZH1 FAAH FABP5 FADS3 FAH FAM20B FAR1 FAR2 FARSA FARSB FAS FBP1 FDFT1 FECH FER FGFR1 FGFR2 FH FKBP11 FKBP3 FKBP5 FKBP8 FKBP9 FLT3 FLVCR1 FMO5 FNTB FPGT FTCD FTL FUCA2 FUT4 FUT6 FUT7 FUT8 FYN G0S2 GAA GALC GALE GALK2 GALM GALNS GALNT1 GALNT10 GALNT2 GALNT3 GALNT6 GALNT7 GANC GAPDH GART GBA2 GBE1 GCH1 GCLM GCNT1 GDE1 GFPT1 GGPS1 GK GK3 GLCE GLIPR1 GLO1 GLRX GLS GLT8D1 GLTP GLUD1 GLUD2 GM2A GMPR2 GMPS GNE GNPAT GNPDA2 GNPTAB GNS GOT1 GPAA1 GPAM GPD1 GPD2 GPI GPX1 GSR GSTA4 GSTP1 GTF3C4 GUK1 GUSB HACD2 HACD3 HACL1 HADHA HAGHL HCCS HCK HCST HDC HDLBP HECTD1 HELZ2 HERC2 HERC4 HEXA HEXB HIBADH HIF1AN HIGD2A HIPK1 HIPK2 HIPK3 HIRIP3 HK2 HMBS HMGCR HMGCS1 HMOX1 HNMT HPGD HS2ST1 HS3ST1 HS3ST3B1 HSD17B1 HSD17B10 HSD17B14 HSD17B4 HSD17B7 IARS1 IDH1 IDH2 IDH3A IDH3B IDH3G IDS IKBKB IKBKE IMPDH1 INPP1 INPP4A INPP4B INPP5B INPP5D INPP5E INPP5F IP6K2 IPMK IRAK3 ITCH ITPKB IVD JAK1 JAK2 KAT2A KAT5 KAT6A KAT6B KDSR KHK KMT2A KMT2C KMT2D KMT2E KMT5B KMT5C KPNA6 LATS2 LDHA LDHB LDLR LIPE LPCAT1 LPCAT2 LPCAT3 LPCAT4 LRRK2 LYN LYPLA2 MACROD2 MAN1A1 MAN1A2 MAN2A1 MAP2K1 MAP2K2 MAP2K7 MAP3K1 MAP3K2 MAP3K3 MAP3K4 MAP3K5 MAP3K7 MAP4K2 MAP4K3 MAP4K4 MAPK1 MAPK14 MAPK8 MAPK9 MAPKAPK2 MARK2 MARK3 MAST4 MAT2A MBOAT1 MBOAT2 MCAT MCCC2 MDM2 ME2 MED1 MERTK METTL3 MGAT2 MGAT3 MGAT4A MGAT4B MGAT5 MGRN1 MGST1 MGST2 MGST3 MIB1 MIB2 MIF MINPP1 MKNK1 MKRN2 MMAA MPC2 MPI MPST MTAP MTFMT MTHFD1 MTHFD2 MTHFD2L MTHFR MTMR1 MTMR2 MTMR3 MTPAP MVK MYBBP1A MYCBP2 MYLIP NAAA NADK NADSYN1 NAGA NAGS NAMPT NANP NANS NAT1 NCOA2 NCOA3 NCOA6 NCOR1 NDST1 NDUFA1 NDUFA11 NDUFA13 NDUFA2 NDUFA3 NDUFA5 NDUFA7 NDUFA8 NDUFB1 NDUFB10 NDUFB2 NDUFB4 NDUFB7 NDUFB8 NDUFC1 NDUFS1 NDUFS2 NDUFS3 NDUFS6 NDUFS7 NDUFV1 NEK1 NEK6 NEK8 NEK9 NEU1 NEU3 NKTR NLK NLN NME1 NME6 NMNAT1 NMT2 NNT NOL9 NPC1 NPR2 NSD2 NSD3 NSF NT5C2 NT5C3A NT5E NTAN1 NTAQ1 NUDT3 NUDT4 OARD1 ODC1 OGA OGDH OGT OTUD5 OXCT1 P4HA1 P4HB PAFAH1B1 PAFAH2 PAK1 PAK2 PAK4 PAM PAN2 PANK2 PANK3 PAOX PAPOLA PAPOLG PAPSS1 PARP11 PARP16 PARP6 PASK PCBD1 PCBD2 PCCB PCMT1 PCYOX1 PCYT1A PDE11A PDE4B PDE6B PDE6D PDE7A PDE9A PDHA1 PDIA4 PDIA6 PDK2 PDK3 PDK4 PDP2 PDXK PECR PFKFB4 PGAM5 PGD PGK1 PGLS PGM1 PGM2 PGM2L1 PGP PHGDH PHKB PHKG2 PHLPP2 PHPT1 PHYKPL PI4KB PIGC PIGG PIGK PIGL PIGM PIGS PIGT PIGV PIGX PIK3C2A PIK3C2B PIK3C3 PIK3CA PIK3CB PIK3CD PIK3CG PIK3R1 PIK3R3 PIK3R5 PIKFYVE PIM3 PIP4K2A PIP4K2B PIP4K2C PIP5K1A PIP5KL1 PKN1 PKN2 PLA2G4A PLA2G6 PLAAT3 PLCB1 PLCB3 PLCG2 PLCL1 PLCL2 PLD1 PLD4 PLIN3 PLOD3 PLPBP PLPP5 PMVK PNPLA2 PNPLA4 POFUT4 POGLUT1 POLA2 POLD4 POLE3 POLE4 POLG POLH POLK POLL POLR1B POLR1C POLR1H POLR2B POLR2C POLR2E POLR2F POLR2J POLR2K POLR2L POLR3A POLR3C POLR3G POLR3GL POLR3K POMT2 PPA2 PPARA PPAT PPCDC PPIA PPIB PPID PPIE PPIF PPIG PPIL2 PPIL4 PPIP5K2 PPM1A PPM1B PPM1D PPM1G PPM1K PPP1CA PPP1CB PPP1CC PPP1R2 PPP1R3B PPP2CA PPP2R1A PPP2R1B PPP2R2A PPP3CA PPP3R1 PPP4C PPP6C PRDX1 PRDX3 PREP PRKACB PRKAG2 PRKAR1A PRKAR1B PRKAR2A PRKCB PRKCD PRKCE PRKCI PRKCZ PRKD2 PRKD3 PRKDC PRP4K PRPF4 PSAP PSKH1 PSPH PTEN PTGDS PTGES3 PTGR3 PTP4A1 PTP4A2 PTP4A3 PTPN1 PTPN11 PTPN18 PTPN2 PTPN4 PTPN9 PTPRC PTPRE PTPRJ PTPRK PTPRO PTPRS PTRH2 QDPR QPCT RAD1 RAD18 RAF1 RALBP1 RARS2 RBBP6 RCHY1 RDH10 RDH11 RDH13 RDH5 REV3L RFC5 RFK RFWD3 RING1 RIOK3 RIPK1 RIPK3 RNF103 RNF13 RNF130 RNF138 RNF144B RNF146 RNF149 RNF167 RNF187 RNF19B RNF216 RNF217 RNF25 RNF41 RNF8 RNGTT RNMT ROCK1 ROCK2 RORA RPAP2 RPE RPN1 RPN2 RPP14 RPS6KA3 RPS6KA5 RPS6KC1 RTCA RYK SAE1 SC5D SCD5 SCP2 SDHC SEC11A SEPHS1 SERPINA1 SETD1A SETD2 SETD5 SETD7 SETDB2 SFXN3 SGMS1 SGMS2 SGPL1 SGPP1 SGSH SH3RF1 SHMT2 SHPRH SIAH1 SIK2 SIK3 SIN3A SIRT2 SIRT3 SLC11A1 SLC11A2 SLC12A2 SLC12A6 SLC15A2 SLC15A3 SLC15A4 SLC16A1 SLC16A10 SLC16A7 SLC17A5 SLC19A1 SLC1A7 SLC20A1 SLC20A2 SLC23A2 SLC24A4 SLC25A11 SLC25A13 SLC25A14 SLC25A15 SLC25A22 SLC25A29 SLC25A37 SLC25A5 SLC26A2 SLC26A4 SLC26A6 SLC27A3 SLC29A1 SLC2A11 SLC2A13 SLC2A3 SLC2A5 SLC30A1 SLC30A6 SLC30A7 SLC31A1 SLC33A1 SLC35A1 SLC35A2 SLC35D1 SLC36A1 SLC36A4 SLC37A4 SLC38A1 SLC38A2 SLC3A2 SLC40A1 SLC43A2 SLC4A1 SLC4A4 SLC4A7 SLC4A8 SLC5A3 SLC6A6 SLC6A8 SLC7A1 SLC7A6 SLC8A1 SLC9A8 SLCO3A1 SLK SMS SMURF1 SMURF2 SNRK SOAT1 SOD1 SORD SPCS3 SPTLC1 SPTLC2 SQLE SRM SRPK1 SRPK2 SRPK3 SSH1 SSH2 SSR4 SSU72 ST3GAL1 ST3GAL2 ST3GAL6 ST6GAL1 ST6GALNAC4 ST8SIA4 STK16 STK17A STK17B STK26 STK35 STK36 STK38 STK38L STK4 STS STT3A SUCLA2 SUOX SYK SYNJ1 SYNJ2 TAOK1 TAOK2 TAOK3 TBCB TBL1X TBL1XR1 TBXAS1 TCIRG1 TECR TFRC TGFBR1 TGFBR2 TGS1 TIAM2 TK2 TKFC TKTL1 TLK1 TLK2 TMX3 TNFRSF21 TNIK TNK1 TNK2 TNKS TNKS2 TNNI3K TOPORS TP53RK TPI1 TPK1 TPMT TPP1 TPST2 TRAF7 TRDMT1 TRIO TRIP12 TRMT11 TRMT1L TRPM7 TTN TUT1 TUT4 TUT7 TXN TXN2 TXNRD1 TXNRD2 TYMP UAP1L1 UBA6 UBE2A UBE2B UBE2D3 UBE2G1 UBE2G2 UBE2H UBE2I UBE2J2 UBE2K UBE2L3 UBE2M UBE2N UBE2O UBE2Q1 UBE2R2 UBE2S UBE2W UBE2Z UBE3A UBE3B UBE3C UBE4A UBE4B UBLCP1 UBR1 UBR2 UBR3 UBR4 UBR5 UCKL1 UEVLD UGGT1 UGT8 UHMK1 UHRF1 UHRF2 ULK2 ULK4 UMPS UQCR10 UQCRB UQCRC1 UQCRFS1 UQCRQ UROD USP1 USP12 USP14 USP16 USP21 USP25 USP28 USP30 USP31 USP32 USP33 USP34 USP36 USP37 USP4 USP40 USP42 USP46 USP47 USP48 USP8 USP9X UST VARS1 VKORC1 VNN1 WARS1 WEE1 WNK1 WWP1 WWP2 XPO6 XPO7 XYLT1 YARS1 ZC3HAV1 ZNRF1 ZNRF2
